Gene lists read by software from the paper's tables and supplementary files (Rummagene). Names were converted to human gene symbols, whatever the organism studied; row order is not kept.

Genes (52): EEF1AKMT1 EGR2 CEP63 PDK2 KLK6 NEU1 LCN2 CHRD PI16 CFP CCNT2 SIRT7 KCNQ5 SLC5A7 DUS1L FOS TLL1 SNU13 CSPG5 CDC37 RBM8A STRBP TRB CYP46A1 SMPDL3B ADCY8 NKX6-2 KAT7 NKTR PODXL NARS2 PTPA UQCRB SAT2 NR1H3 CHMP5 TIA1 NEGR1 NKD2 HSPE1 KCNA3 TNKS2 MYH11 RETSAT ISLR2 ADORA2B GOT1L1 ADGRB3 MAL KCNJ16 RPGRIP1L TFDP1
Column: pone.0060092.s001.doc-0-symbol_1
Caption: expression profile induced by exposure to CeCl3 for 90 consecutive days are shown in **Table S1**  Genes of known function were significantly altered after intragastric administration of 2 mg/kg BW CeCl3 for 90 consecutive days.(DOC)  Click here for additional data file

Paper: PMC3616000
